Paper: PMC7786512
Gene lists read by software from the paper's tables and supplementary files (Rummagene). Names were converted to human gene symbols, whatever the organism studied; row order is not kept.

Column: 11658_2020_Article_245.nxml--USP_DUB
Caption: the variety of Ub chains and their unique properties at an unprecedented level (Table **1**)  Overview of non-K48/K63-linked ubiquitinationParkinBRCA1-BARD1RNF8HUWE1RNF144A, RNF144BMGRN1CBLCUBE4ASAG-CUL5SAG/RBX2EDDc-IAP1Cul1-SlimbAPC/CRNF26UBR5KCMF1-UBR4SKP1-Cullin-Fbx21RNF168fbxo3AMFRRNF185ITCHNEDD4HACE1TRIM23TRIM26Hectd3Hectd3TRIM40MARCH8TRIM21RNF114TRIM62WSB1TRAF6Trim13Smurf1Smurf1RNF34Ufd4pITCH/AIP4Cbl-b, ItchRNF2RNF152KLHL20LZTR1RNF166
Genes (8): OTUD1 PSMD14 USP19 USP30 USP38 USP8 USP9X ZRANB1

Column: 11658_2020_Article_245.nxml--E3_s
Genes (29): AMFR BIRC2 CBLC HACE1 HUWE1 ITCH KLHL20 LZTR1 MARCHF8 MGRN1 NEDD4 RNF114 RNF152 RNF166 RNF168 RNF185 RNF2 RNF26 RNF34 RNF8 TRAF6 TRIM21 TRIM23 TRIM26 TRIM40 TRIM62 UBE4A UBR5 WSB1
